Paper: PMC12779989
Source: Rummagene, which extracts columns of genes from supplementary tables. Genes are given as human symbols even where the study used another organism, and not in the table's order.

Column: 41598_2025_30502_MOESM9_ESM.xlsx-Wt-Unnamed_0; 41598_2025_30502_MOESM9_ESM.xlsx-NT_Wt-Unnamed_0; 41598_2025_30502_MOESM9_ESM.xlsx-Men_B-Unnamed_0; 41598_2025_30502_MOESM9_ESM.xlsx-NT_Men_B-Unnamed_0
Genes (42): ICAM1, CASP1, IL1B, IL1A, TGFB1, CASP3, NLRP7, TLR4, CXCL10, NFKB1, PPBP, SOD1, CASP4, PARP1, TLR2, GSDME, TNF, IL23A, GSDMD, CCL5, IL17A, VEGFA, IFNG, NOD1, IL6, TLR3, RAB7A, IL4, CASP9, IL18, CASP5, NLRP1, CCL3, RAB5A, IL10, VCL, IL12A, CASP8, NLRP3, CASP7, CXCL8, CCL2
